Paper: PMC7810958
Gene lists read by software from the paper's tables and supplementary files (Rummagene). Names were converted to human gene symbols, whatever the organism studied; row order is not kept.

Column: JCMM-25-397-s005.xlsx-Differential_Data-Annotation
Caption: HN1L, GeneChip primeview human analysis was used after silencing HN1L (Figure S2 and Table **S5**)  Table S5  Click here for additional data file
Genes (757): COL15A1 GGT1 AP1S2 TMEM65 CASD1 SUPT16H HSD17B7 MAPK8 TLR1 ANGPT1 ZNF514 TNRC6A ARFIP1 COPS7A ECHDC3 TMEM87B UFL1 MLEC TMX4 HMGCR RGPD8 MCM6 FAR1 RPL37 EGLN3 PYGO2 H4C12 SDHAF3 PCM1 TXNDC17 H3-3A CDKL2 CA12 PLEKHA6 IREB2 C3 DDX17 PHLDA1 CEP20 PDGFA F8 DEPDC1B CCL20 BROX RDM1 PIM1 ACADVL TMT1A N4BP2L2 BAGE PIR CCDC186 ANXA8L1 WDR41 SERPINA1 PTPRJ IL6ST H4C5 RAD23B ID3 IDS HELLS GPR160 CTSC IGFBPL1 CD2AP HINT1 DOCK9 DEF6 H4C4 FHL1 AFF1 HCFC1R1 SNRPE SETD4 APP AS3MT PTPRR ZNF326 DCAF4L1 PSMD2 SCAMP1 WDR35 TDG KLF3 MKRN1 RPL22L1 LRRC34 CEP85L PIF1 CXCL3 CRACD RHOU DDIT4 AHR RNASE4 CD14 UCN2 RBM12 BRI3BP TAF9 CNOT4 SERPINB9 ELF1 CA2 TSPAN2 TM2D3 JUN RPS6KA1 ARHGAP5 MTMR6 SNX1 PMEPA1 CCNA1 CPOX CSRP2 REEP3 ARFGEF3 BMP1 C1orf21 MOB1A MMP9 BAGE4 DNAJC2 LSS SEC24D SLC1A3 LTB PRKAB2 TBC1D1 UBA6 POC1B-GALNT4 WASHC2C CYP51A1 CASP8 CDKN3 F3 LYRM1 IL7R GFPT2 NAA15 DTYMK IMPA2 ZBTB41 MATN2 RGPD5 BDNF PDLIM5 EIF5A2 EEF1AKMT2 CHMP3 TAP1 ERLIN1 BACH1 DSCC1 GGTLC2 PID1 NUP85 KIRREL1 CHML MMAB ESRP2 NOX5 SLC25A27 CAB39 ACTR2 EPB41L5 BFSP1 FAM117B HCFC2 CIP2A ARHGAP21 TTC33 AKAP12 RUNX1 H4C13 SYNC AIM2 NDUFA10 RAPGEF2 RBSN CD83 ATG4C VCPIP1 SC5D NRG1 PRKAR2B NEGR1 SGTB CTSV MICAL2 TMEM101 MAP3K20 CISD3 CIT GPR155 GGTLC1 CRTAM SNX24 GJA1 LEPR CD55 SPIN4 AGO4 MNS1 MSMO1 SGK1 HLA-F SETD2 SOD2 TMEM25 EMB INSIG2 PPP3CB H2AZ2 PGBD3 SLC7A11 SRP19 YTHDC2 APPBP2 SPC24 TBC1D31 FAM168B SPAG9 RIGI CA9 RNPC3 DICER1 RBMX MLF1 DYNC1H1 TMPO FAF2 ASXL1 C6orf52 CEMIP CEP70 SEC62 MRPS16 STEAP2 SLC25A15 DCAF16 SPC25 CDK14 MYBL1 SPAG16 LYSMD2 HFE LSM14A ERRFI1 LIMCH1 SP110 MAP4K4 SIRT5 RNFT2 H4C9 CMTM3 ID1 SP100 HMGCS1 ZFYVE9 ATP23 AFF4 FAH YEATS4 CST6 MTFR1 RRAD EIF4EBP2 FBXW2 H4C11 PDS5B GPCPD1 HNRNPC PNMA2 R3HDM2 RBM27 NFIX BTBD3 SDC1 LIPG MAP2 NIN SCD5 MMD MARCKS DCAF8 PKM PGF ARHGAP11A ZNF185 EFCAB14 ZC3HAV1 BIRC6 EIF4A2 KHDC1 GNAI1 ADD3 ERBIN IQGAP3 SF3B1 SLC39A14 CDCA7L IFT80 USP15 TCEAL8 LOXL4 FKTN PDK4 GALNT4 BAGE3 GON7 SAA2 PIP4K2A PALM2AKAP2 H2BC12 ARHGAP42 TAPBP DNAJC9 FAM13B ANKRD28 PLAC8 MAPK9 FADS2 FCHO2 PHF21A FGF1 EHF CAVIN2 PTGS2 ADAMTS9 GBP2 RNF103-CHMP3 IFIT2 PHOSPHO2-KLHL23 UHMK1 MRPS6 FANCI GNPTAB DPYSL2 FAM229B DNAH11 KLRC3 SSX2IP RGPD6 DUT VPS50 CEP350 IL24 ESCO1 DDX39B NUP43 RNASEL BLTP2 NSD2 ABCA1 GALE ANXA8 EEIG1 ZBED8 RMND5A LANCL1 SMAD2 BAGE5 LY96 SAMD12 LRP4 CD22 IL11 MEX3C KIAA0586 CNPY2 KLHL23 CCNE1 CXCL8 C12orf57 ZNF562 NLE1 ENPP4 ZNF618 MEF2A N4BP2 RMI1 PSAT1 CASP1 STARD4 SNX9 ZNF432 CCNT1 ACSL4 UGT8 RBMS3 MMP3 S100A2 TMEM242 MPZL3 EFHD1 H4C6 KLRC1 PDE4DIP HMGA2 PPP3CA RESF1 NEURL1B PTEN PARD6B TOR1AIP2 CCDC50 PPIL1 CDC45 DKK1 FNIP1 ZNFX1 DDX6 BEND6 EPB41L4B UHRF1 PRSS23 MANEA COCH PCID2 ZKSCAN1 SLC37A4 RGPD2 NMU SRSF1 CYS1 TRIP12 JAK1 TAF9B CHPT1 NDC1 CUL3 MYLK CHRFAM7A PI4K2A CDC23 TMEM167A FAM241B NCK2 NSDHL ANP32E FAM3C TNRC6B RNF182 SEMA3C ARNT2 NCAPG TIPARP RBM24 CCDC88A KIAA0930 RAB6C USP9X NDRG1 ARTN RGS4 RBM26 MET ALDH7A1 FKBP15 MPI CENPK H1-10 JKAMP KRT7 ADM ENO2 TGFBR2 RNF26 FAM162A CXCR4 CDC26 ZNF564 AKT3 UVRAG SCNN1A CYB5R1 PRRC2C RMDN1 TIMP3 RAB6D CAV2 IRF2BP2 FDFT1 C4orf46 SERPINB2 DNER AIG1 PTPRE SLMAP RGPD1 ATAD2 GNB4 ENPP1 RPS6KA5 SQLE KLRC4-KLRK1 PPIA POT1 RAB2A MPHOSPH6 ADAMTS6 PLCB4 FYTTD1 GINS2 H2AC18 GEMIN5 ZNF804A SNIP1 SSH1 ADIPOR2 RPL41 PACSIN3 TRPC1 SSH2 IL1A CLSTN1 ZNF608 HILPDA KMT5B CDK12 STAT3 FBXO4 NAV1 PCMT1 VPS53 TRIM59 KCTD10 FOXN2 CFL2 ASNS MSL3 SDCBP2 TMEM234 C21orf91 H4C1 CCDC80 OCRL VNN1 RAN CRADD YME1L1 DOCK4 GCNT1 PTPRF PYGL MYO5C NUP37 ZNF644 KCTD12 WWP2 MYEOV DHX9 CYP1A1 SLITRK5 NR2F2 C3orf52 FPGT TMEM97 TRIM24 BAK1 ATF6 GPATCH2 LIPH KIAA1143 GRB14 CARD8 TLCD4 CYP2U1 HDGF NUS1 LNPK ANKRD12 CRCP RANBP2 HMGB1 IDI1 IPO7 LRRC8C RCCD1 JPH1 GART ABRAXAS1 CHRNA7 PCMTD1 ARL1 ISM1 KDM1B RAB6A BMPR2 BICC1 IGFBP3 PPP1CB ZC3H18 NT5DC3 H4C2 VMA21 FZD7 NUFIP2 HNRNPA0 PEX3 CNN2 MYH15 YTHDF3 NDNF CEP126 H3-3B WNK1 H4C3 KLRC2 TNFSF9 HMGN2 BOD1L1 PLAAT1 SCD CDC50A DHCR7 IPO5 UBE2Q2 RRN3 KIF15 QKI MLLT11 KLRK1 YAP1 WDR45 CREBRF GLS EPB41L2 H1-4 SLAIN1 DCUN1D1 H2BC17 GPD2 RFXAP TGOLN2 POLE2 AGK H4C8 NAB1 LIN54 ARL4A KDM4A ENTPD7 SLAIN2 UACA PANX2 H4C15 NQO1 EEF1A1 H2BC11 SNX10 ZXDC THRA DTWD1 FILIP1L TRIM14 TMEM135 VRK1 OTUB2 RGPD3 ATRNL1 GEMIN2 ENDOD1 LRRC49 LOC102724197 H4C14 CDC14B PTPN11 EPN1 FAM89A NUBPL KMT2C PPFIBP1 RRP15 ATP2B4 FHIP2A SLC38A1 TMEM200B TAPT1 SOS2 HMGB3 WLS H4C16 SHANK2 MMP1 CHMP4B CHD1L SEPTIN8 FOXRED2 PAX8 PLAA SPIRE1 CDCA7 CEP78 MICB MYEF2 PECR EIF4E ATP9B H2AC6 GPC6 NRIP1 H1-2 IFITM10 LARP4 CCDC93 IBTK TOR1B TET3 USP42 TYMS CAMSAP2 RAP1A LOXL1 APBB2 METTL9 NUDT21 DPY19L1 COQ3 FAM161A HMOX1 SMAD6 WASL ZC3H11A STRBP TNKS2 NBEAL2 HS2ST1 MYH10 GCA MXD1 TMEM144 MARF1 CTSS SPAG4 H2BC5 LCP1 RAP2B RGPD4 CCDC82 AFG2A WASHC2A ELP6 FOSL2 CREBZF FKBP1A H2AC19 RRM2 RFC2 TUB LRRD1 NRBP1 HACE1 CXCL2 HSPH1

Column: JCMM-25-397-s005.xlsx-Diff_Data_UP-Annotation
Caption: HN1L, GeneChip primeview human analysis was used after silencing HN1L (Figure S2 and Table **S5**)  Table S5  Click here for additional data file
Genes (302): QKI UVRAG AIM2 CXCL3 RANBP2 SEMA3C YAP1 LCP1 CAB39 BEND6 WWP2 REEP3 CNN2 IBTK MARF1 TNRC6A FDFT1 IL7R CD55 FNIP1 SAA2 LIPH UBA6 MKRN1 RGPD2 EIF4EBP2 LARP4 IFITM10 KLRC3 LTB SCD MAPK9 WLS H2AC6 SNX9 BIRC6 PTPRE CREBRF MMAB PTPRR NSDHL N4BP2 GFPT2 IL1A LRRD1 FOXN2 HMGCR C3 ADAMTS9 ERBIN GLS ZFYVE9 PDGFA PRKAB2 BOD1L1 H4C11 ZNF644 MRPS6 VCPIP1 MMP1 RBM27 TOR1AIP2 H2BC17 TAPBP H1-2 GPCPD1 LY96 PTGS2 SNIP1 CDK12 CXCL2 RIGI SP100 BMP1 KLRC4-KLRK1 H2BC11 ADIPOR2 N4BP2L2 LIPG RAD23B ANKRD12 VPS50 MYH15 HCFC2 BAK1 DHX9 ZNF432 CD2AP UHMK1 FHIP2A DCAF4L1 CCDC186 KMT5B DICER1 ARHGAP42 SF3B1 DHCR7 H1-4 CXCL8 C3orf52 TNFSF9 IFIT2 TM2D3 USP42 NUFIP2 RPL41 EIF5A2 WDR45 GBP2 TDG ZKSCAN1 MPHOSPH6 WASL H4C16 CYP51A1 PDLIM5 KMT2C USP9X SLC38A1 NRBP1 CD14 BAGE5 IDS SERPINB2 PTPN11 SLC1A3 SPAG9 MLEC RMND5A ZNF562 SP110 HSD17B7 FCHO2 ACSL4 EIF4A2 CLSTN1 CEP85L RNASEL RGPD6 CTSS RGPD4 CASP1 MXD1 WASHC2A DOCK4 TET3 SQLE SLMAP IL24 ATF6 CCNT1 H2BC12 UFL1 WASHC2C KLRC2 ISM1 SOS2 STARD4 CNOT4 RESF1 IPO7 KLRC1 H4C12 TMEM87B PIP4K2A TMEM234 IDI1 SGK1 RAP1A SPIRE1 APP RGPD5 RGPD8 HMOX1 ZXDC FGF1 MOB1A H4C3 TNRC6B DDX6 H2BC5 H4C14 PHF21A H4C1 H2AC19 DNAJC2 C21orf91 TRIP12 ZC3H18 SOD2 H4C2 ZC3HAV1 PCMTD1 THRA H4C6 SETD2 HSPH1 EEIG1 EHF MMP3 ESCO1 KIRREL1 RGPD3 BAGE4 DOCK9 IREB2 H4C5 H4C4 MAP4K4 ZNF326 TLR1 AFF1 SERPINA1 ZNF608 DNER FAF2 AHR PALM2AKAP2 FYTTD1 SETD4 RGPD1 WNK1 CCDC93 MSMO1 DDX17 TMEM242 FILIP1L MICB HMGCS1 IL6ST TAP1 FAM13B KDM4A BFSP1 ELF1 TGOLN2 CASP8 HMGA2 H4C15 PRRC2C CYP1A1 TIPARP SC5D H4C13 ARHGAP21 USP15 DCAF8 EPB41L2 H4C8 LEPR BAGE3 TNKS2 RBM26 NFIX CRCP TMEM97 H4C9 CD22 ZNF564 H2AC18 BAGE JAK1 PI4K2A SDCBP2 CEP350 KLF3 HDGF TGFBR2 DYNC1H1 NRIP1 ARFIP1 SLAIN2 CAMSAP2 ZNFX1 EFCAB14 MAPK8 RNPC3 ASXL1 LSS PARD6B FADS2 VNN1 KLRK1 HLA-F AFF4 SSH2 MPZL3 ZC3H11A STAT3 FAM168B PPFIBP1 MMP9 CHMP4B BROX COL15A1 ACTR2 RRAD CCL20 VPS53 ENTPD7 KCTD10 PAX8

Column: JCMM-25-397-s005.xlsx-Diff_Data_Down-Annotation
Caption: HN1L, GeneChip primeview human analysis was used after silencing HN1L (Figure S2 and Table **S5**)  Table S5  Click here for additional data file
Genes (455): PRSS23 SCAMP1 PKM SDHAF3 SNX24 SLITRK5 NUP43 GINS2 EPB41L4B CPOX TRIM24 ENDOD1 POC1B-GALNT4 ASNS NEURL1B MARCKS NLE1 JUN IL11 MATN2 LIN54 FKBP1A PYGL TMEM144 C4orf46 HINT1 MYEOV PSAT1 ATRNL1 MSL3 CRADD GALNT4 SLC25A27 POLE2 TLCD4 RNFT2 MYLK CCDC80 PCID2 CA2 PIM1 NEGR1 GPR155 FAM162A CEP126 RRM2 MLF1 EIF4E FAM89A GON7 BACH1 CYP2U1 RBMS3 FANCI SRP19 RAN RAB2A EPN1 CXCR4 PLAA PHLDA1 ARNT2 ATAD2 C6orf52 RNF103-CHMP3 NDC1 FAH NBEAL2 SUPT16H KDM1B ESRP2 OTUB2 NR2F2 SERPINB9 EEF1AKMT2 KHDC1 GCA RBM12 TMPO SPC25 IGFBP3 TMT1A DUT SNX10 ADD3 ANP32E CREBZF GNB4 KIAA1143 RFXAP PCM1 PTPRF HELLS SNX1 YEATS4 TXNDC17 C1orf21 PLCB4 IRF2BP2 COQ3 TMEM101 AGO4 SNRPE FBXO4 SPC24 DCAF16 FKTN GGTLC2 ZNF514 IQGAP3 H2AZ2 UHRF1 FOSL2 PIF1 COCH ABCA1 RAB6C ECHDC3 TOR1B COPS7A INSIG2 RUNX1 HNRNPC PTEN BDNF JKAMP PGF TAF9B PPP3CA KLHL23 CSRP2 CEMIP CRACD HACE1 APBB2 SEC62 TAF9 RAB6A NAB1 ANGPT1 TRPC1 IFT80 F3 H3-3B ID1 LOC102724197 PIR MMD PMEPA1 RRN3 RNF182 RGS4 WDR35 BRI3BP TMEM167A TBC1D31 SAMD12 PDK4 IGFBPL1 SPIN4 GPATCH2 DNAJC9 AKAP12 CHML SCD5 SLC37A4 FHL1 PEX3 ATP9B SGTB CNPY2 TAPT1 IPO5 EMB PCMT1 RFC2 RPS6KA5 ATP23 UGT8 PPIL1 YTHDF3 CHRNA7 NUDT21 TRIM59 RBMX FKBP15 CEP20 ADAMTS6 MAP3K20 RPL22L1 DKK1 RAP2B TSPAN2 NDNF AFG2A CAV2 LRP4 KIAA0930 ZBTB41 KRT7 SCNN1A TRIM14 DPYSL2 CTSC ATP2B4 APPBP2 LRRC8C SSX2IP OCRL PANX2 HCFC1R1 LYRM1 SLC25A15 PPP3CB CDC14B RBSN PDE4DIP PID1 MEX3C DPY19L1 FPGT NUP85 ERRFI1 POT1 LRRC49 NIN SIRT5 ARFGEF3 NUP37 CIP2A PNMA2 CD83 MYH10 DSCC1 CDC50A MAP2 GEMIN5 ZNF618 TMX4 TYMS WDR41 CDK14 NCK2 DEF6 NRG1 GALE LOXL4 GPD2 SLC39A14 LSM14A GNPTAB FOXRED2 LYSMD2 MPI JPH1 PPP1CB RNASE4 CST6 NQO1 PACSIN3 EEF1A1 PYGO2 GJA1 RHOU TTC33 FAR1 MRPS16 GGT1 H3-3A HMGB3 DDX39B MLLT11 ENPP4 ATG4C PRKAR2B RMI1 SDC1 NUBPL PSMD2 PLAAT1 LOXL1 HNRNPA0 CUL3 CDC23 UCN2 NDUFA10 TMEM200B LANCL1 GCNT1 GNAI1 FAM241B EPB41L5 KCTD12 AKT3 SSH1 ELP6 HMGB1 CISD3 ZNF185 SRSF1 CA12 ANXA8L1 NAV1 CA9 CDCA7 ARHGAP11A MTMR6 MYEF2 YME1L1 ENO2 TMEM65 CASD1 CCNA1 CRTAM RAB6D CIT MEF2A FAM161A NMU CDC26 CHPT1 ANXA8 GPC6 TIMP3 DCUN1D1 RPL37 MTFR1 AGK AIG1 FAM229B UBE2Q2 CMTM3 MCM6 RCCD1 ZBED8 NT5DC3 H1-10 SMAD2 EGLN3 SEC24D ZNF804A RAPGEF2 MET GRB14 RBM24 ALDH7A1 MICAL2 BMPR2 NAA15 CYB5R1 PHOSPHO2-KLHL23 CHD1L DEPDC1B ARL4A PLEKHA6 NOX5 NDRG1 YTHDC2 SYNC PDS5B CDC45 SMAD6 HFE AP1S2 NCAPG TCEAL8 AS3MT SLC7A11 SPAG16 HILPDA ARHGAP5 CHMP3 SHANK2 ENPP1 CCNE1 STEAP2 S100A2 RDM1 NSD2 PTPRJ TMEM135 TUB CDKL2 F8 CTSV GEMIN2 DTWD1 FAM3C PECR GART DTYMK CEP70 LRRC34 FAM117B ABRAXAS1 ARTN BTBD3 CDKN3 SLAIN1 CEP78 MANEA EFHD1 CCDC82 LIMCH1 ADM RNF26 CCDC88A LNPK MYBL1 CENPK ACADVL CFL2 RPS6KA1 MYO5C RRP15 CAVIN2 FZD7 PLAC8 ID3 HS2ST1 BLTP2 DDIT4 CHRFAM7A CARD8 KIAA0586 IMPA2 GGTLC1 TBC1D1 PGBD3 DNAH11 ANKRD28 HMGN2 METTL9 PPIA STRBP FBXW2 MNS1 NUS1 GPR160 KIF15 ERLIN1 SEPTIN8 UACA SPAG4 TMEM25 BICC1 R3HDM2 CYS1 RMDN1 CCDC50 ARL1 VMA21 CDCA7L VRK1 C12orf57
